Paper: PMC5386493
Source: Rummagene, which extracts columns of genes from supplementary tables. Genes are given as human symbols even where the study used another organism, and not in the table's order.

Column: cddis201751x5.docx-0-GENE
Caption: Click here for additional data file
Genes (8): CARD14, BCL10, CXCL8, MALT1, ULK2, CCL20, IL6, SDHA
